Paper: PMC10994236
Gene lists read by software from the paper's tables and supplementary files (Rummagene). Names were converted to human gene symbols, whatever the organism studied; row order is not kept.

Column: MOL2-18-850-s003.xlsx-Sheet1-Unnamed_0
Genes (775): GPR20, GLP2R, KLK4, TMIE, HAO2, SYNPO2L, EXD1, HOXA5, GFI1B, ADAMTS20, S1PR3, ACER1, NUP153, RASL11B, DIXDC1, EYA4, CXCL6, TAGLN3, TMTC4, FATE1, EPOP, CABS1, MYO7B, PFKFB2, EFNA2, RAB33A, RHOH, APELA, TM4SF19, ELAPOR1, PPARGC1A, NCAN, PIP5K1B, FBXO25, SGCD, DCST1, GRID2IP, NUTM2F, FOXO1, C2, ACSL5, PHYHIP, SLC7A5, ERAS, POU3F2, SCN9A, OMP, CCDC74A, KLHL22, FANCA, TFB1M, TOP2B, TMEM185B, SPOCK1, CCL13, TNIK, CCL7, F8A3, PBRM1, RFNG, DAND5, COL28A1, TMEM244, CCNP, SERPINA1, SLC4A8, SPRY4, GPA33, SLC35D3, HAPLN2, HSD3B2, CDT1, EIF4EBP3, NOP2, FGF20, IL15RA, DMRT3, HEATR3, UBE2G2, PLA2G4C, ERVH48-1, SLC35E2B, TNFRSF11B, PWWP3B, FOXO3, CACNG7, GBX2, ZFR2, ZNF124, SYNGR3, SSTR5, ERVMER34-1, ARL9, ADGRG6, MRPL12, PACSIN1, FOXG1, CDH12, TAC3, PDGFRL, FOXL1, TAL2, PAGE4, CLCC1, ZNF491, FAM209A, HGS, PLK2, KLK8, LRRC2, MEA1, OGFOD1, SNX16, TEX38, MMP8, GLRA3, NUDT16L1, FN3KRP, ADAMTS17, TRAP1, H4C14, KIAA1755, ALYREF, APRT, GXYLT2, MTURN, WBP1L, FRRS1, PAQR9, NIM1K, SHISA8, SLC44A5, PDP1, VPREB3, NANOG, SNRNP48, ITGAV, MEGF9, DSC3, THRSP, FTCD, CLEC18C, SLC7A14, SMCO4, SNCA, KBTBD11, AGBL1, ADHFE1, SCRG1, HGSNAT, TENM2, ISM1, LDHB, GABRB1, C1QTNF9B, LTBP1, SOD2, KCTD2, QPCT, KIZ, CBFB, SERTM2, CRHR2, EXOC3L2, CACNA1S, GALNT16, GCM1, MYBPC2, BIRC7, CKM, KCNJ13, ERICH2, CCDC184, HTT, GPRC5A, C1QTNF1, RMI2, TUBA4A, RNPS1, ASIP, CETP, SMCO3, ABHD6, CPNE2, ASPN, SMPX, MYT1L, TMEM126B, NME4, ANKEF1, SPATA12, ONECUT1, C9orf153, LCNL1, KCNK4, TTC9, MRPS5, RIPPLY2, FABP7, GPR156, SYCE2, S100A12, TPO, THPO, SERPIND1, TASP1, ARL16, KAT2A, ANKRD7, PTP4A3, NDRG4, CFAP97D1, POMC, CEL, NOTUM, RIN2, ULBP2, DSC1, PHGDH, SAXO1, ALDH3A2, SMYD1, PHB1, BAAT, MT1H, LYRM4, OR7D2, SNTG1, UPP2, GPR12, PAEP, MICAL3, CLEC4G, PVALB, GALR1, SFT2D2, TIMP4, CHGA, TCEAL1, SERPINB12, GREM1, TACC2, TRAF3IP2, TMEFF2, ATG10, MOBP, STIP1, ANGPTL2, PHF7, GOT2, IGFBP1, FCER2, CHRNA3, ACE, MRPL2, C1orf167, PGPEP1L, BMF, GSDMA, STAP1, GAN, ADAM8, TRIM17, CLDN2, MGAT4C, TEX11, GSTM3, MKRN3, GFER, OSTN, L3MBTL3, KIAA1210, KBTBD13, NME1, PPME1, LOXL4, KCNJ6, LRP4, HES7, WFDC8, VNN1, ANKS1A, OCM, TUBA3D, MRPS10, OTOG, SLN, OR52K1, TAC1, DDHD2, STIM2, DSC2, ACKR4, LZTS1, ZBTB7B, CTSV, ARHGEF10L, KLK7, MITF, IHH, TUBB2A, IL20, GNRH2, XKRX, SYNDIG1L, PKD2L1, ABCB5, LHX8, GPD1L, CCDC137, SLCO4C1, PHYH, PLXNA3, NR0B1, DHX16, PNOC, EN2, C1orf94, SFN, F13A1, OR2L2, C10orf90, TCF7, TCN2, CXorf58, SLC30A2, FOXN4, PCDH15, SVEP1, EMID1, SBSN, ATP5F1B, GABRR1, ATOH7, SLC6A4, NDUFAF8, TOMM6, TOMM34, DYNLT5, IRF4, ACOT7, ACSF3, NARS2, MRPS18B, C3orf22, ZNF177, FXYD7, HSP90AA1, NUGGC, FSIP2, HRCT1, TMEM52, MAS1, STAC, NETO2, MMP9, PRRX1, NOL4, USB1, TNFRSF11A, CCL24, PDE4DIP, CHRD, CER1, PLPPR1, TYW1B, GABRR2, PIK3IP1, PLA2G2D, RRP36, ZNF80, RANBP3L, SAXO5, GFPT2, GAL, NAV1, NIP7, ACP7, LIPF, ATP2B1, NCOA4, ASB16, SOX3, CILP, SHC3, FFAR4, FLOT1, ALPK3, CACNG6, LRRTM4, C4A, SLC43A2, PLPP1, NOL7, MCUR1, CDH7, SPMIP2, CD5L, LRRC14B, NPTX2, TSEN54, KLHL40, PRPH, SH3GL3, CHORDC1, POU2AF1, PASD1, SLC16A8, ALOXE3, PADI4, GRIN2A, GABRA5, RFWD3, CHMP1B, HMGA1, IL24, EPO, ADRA1A, STEAP1B, SCN2B, S100Z, RHOJ, FAM184B, LRCOL1, EGR3, KATNB1, TMEM190, GINS2, CH25H, SEMA3G, RNFT2, MAGEC3, BOP1, SPATA1, BPHL, TNNI1, PXK, PRIMA1, VPS9D1, NLRP6, INTS13, SPARC, ADGRL3, SAT1, DENND4A, NECTIN4, HSPH1, TMPRSS9, SNRPC, PDGFRA, SFRP4, CATSPERZ, WDR88, POFUT2, MRC1, ODAPH, RALYL, GPR155, RHOXF1, ENOX2, COG4, ANGPT1, PMCH, NELFE, SP5, ACTA1, LRRK1, SHISAL1, POLR2C, ADAT1, PXT1, RPE65, MYORG, SPATA22, MAFB, LYAR, PPEF1, EIF2B2, CACNA2D3, BPI, CDK10, MPHOSPH6, DDN, HSPD1, FKBP3, POU4F3, GPS1, CTCFL, RICTOR, MOB4, ALDOA, FJX1, GDF3, MAGEB17, FSTL4, RORA, KRT10, NOP14, ALKAL2, DYM, F2RL2, DIO2, ARNT2, FUT5, MYH15, MYC, WNT16, WDR4, TRIM32, HLA-DPA1, MCEMP1, DDX4, WNT5A, ENTREP2, MSMP, KCNK10, RPL7L1, KLK13, XPO5, GRM1, FMO4, DPP6, LCTL, DUSP26, FCRL5, CEACAM5, CREB3L4, PLXNC1, SLC13A4, CD177, CPNE6, LYLDT1, OTUD1, ADAMTSL2, COL14A1, ITGA11, TMEM140, CALHM2, WBP11, SULT1B1, CA7, FBLN5, MYH2, TEX46, ATP2A1, C1S, ELN, HLA-DPB1, PCDH10, FGL1, ADAMTSL1, KARS1, AARS1, CABYR, TMEM236, S100A7, CYP24A1, SORCS1, MC4R, RFPL4B, GOLGA8T, DRC11L, PCDHA3, MRS2, ARHGDIG, SIRAL2, ZC3H18, REL, STMN2, PLXDC2, LCT, IQCF1, NAB1, DDIT4L, SLC25A41, TBX19, CXCL14, NUTF2, RGS9, HTRA1, ELP3, ENPP1, LGALS12, LGI1, GSTM1, SELENOW, BLTP3A, EDC4, MDC1, CEACAM4, ZNF229, CTSK, RIOK1, SNCB, FOXA1, RGPD1, RNF103-CHMP3, NNAT, DCBLD1, BLOC1S5, SLC22A16, HLX, TMEM255B, FSCN3, ARHGAP12, PCSK1N, PSMC5, ATOH8, RPH3A, SDS, GADD45A, MLC1, GADL1, KCNK9, SLC5A9, HS3ST3A1, DNAJC15, HSPE1, ROS1, CYP3A4, TRABD2A, ENPP3, CST6, UCHL1, ROPN1B, ANP32D, TMEM179, MAGI3, SPDYE21, SLIT3, GPR143, ANKRD30B, EGFL6, MYH7B, GPR84, CLDN23, NAT2, STRAP, RAB40A, CLCN5, TMT1B, OR2M4, CTU2, EPHB1, OIT3, CLDN11, TCEAL6, USP10, A4GALT, LRRC15, PAK4, EMC8, IL37, BMP8B, SKIC2, BYSL, TBX5, UBFD1, CDC20B, CCDC85C, C6orf58, GYPE, SLC2A3, KCNJ8, C1QL4, ACVR1C, MLPH, GAD1, PPP2R5D, CTXN2, KRT81, SCHIP1, NUDT21, SCG3, CCDC7, MYO1D, ZBTB47, SERPINA5, SOX11, DCAF4L1, UBE2L5, PTPRQ, CYP21A2, C6orf47, NEB, ACOT12, FMO5, LANCL3, CHST8, ALX1, ST8SIA3, TSHZ1, ADAMTS14, MPP4, NKAIN2, HPN, C1QTNF12, MYH13, BAALC, SYT3, ENTPD8, OR1B1, C4B, NPAS3, PCDH11Y, SETMAR, CDH17, MED24, TARS1, LPCAT4, SLC26A9, E2F4, PTGER1, MMP13, KCNA4, RBM20, CDHR1, HOXD1, ACTL10, TEX36, XIRP1, MYOZ1, RUVBL2, ASB5, GOLM1, COMP, CWC15, FAM78B, SPEGNB, CSDC2, CCR3, TBX15, GPR19, METTL22, GJA3, MS4A6A, MNX1, YJEFN3, GTF2H4, RUBCNL, PIWIL3, KREMEN2, NDST4, STON1-GTF2A1L, SOAT2, GABBR2, RPRM, MAT2A, GPR88, SOWAHA, MPRIP, SLC9A9, MAG, WDR82, UBE2U, RPP14, SYCE3, GK, ZDHHC22, SLAMF9, ELOVL5, FYCO1, DDX19A, SH2B3, SYK, NCEH1, NDE1, WNT6, SPG7, TRIM72, SUPT20HL2, DCX, FAM209B, KLK6, SPOCK3
